Paper: PMC5787467
Source: Rummagene, which extracts columns of genes from supplementary tables. Genes are given as human symbols even where the study used another organism, and not in the table's order.

Column: oncotarget-09-306.nxml--Gene_name
Caption: were established by the RUV-4 method with 3 factors and empirical variance adjustments. Table **2**  Top 10 differentially expressed genep-value*ARID5BNID1ZEB1DPYSL2SETD5AKR1B1PPP1R12AMLPHMAPK13SGCE
Genes (10): NID1 SGCE SETD5 ARID5B MLPH DPYSL2 MAPK13 PPP1R12A ZEB1 AKR1B1
